Gene lists read by software from the paper's tables and supplementary files (Rummagene). Names were converted to human gene symbols, whatever the organism studied; row order is not kept.

Genes (10): AIM2, POSTN, GALNT5, PDE3A, ZFHX4, F2RL2, SFRP2, EDIL3, PRR16, EYA4
Column: IWJ-20-1700.nxml--Unnamed_0
Caption: was isolated using Trizol reagent (Invitrogen). To analyse the expression level of SFRP2, POSTN, GERM**1**  Primer sequencesSFRP2POSTNGERMPDE3AEYA4PRR16ZFHX4EDIL3AIM2GALNT5F2RL2

Paper: PMC10088861
